Paper: PMC5181590
Gene lists read by software from the paper's tables and supplementary files (Rummagene). Names were converted to human gene symbols, whatever the organism studied; row order is not kept.

Column: ddw142.nxml--Gene_name
Caption: > 2 or <−2; 155 upstream regulators fulfilled these criteria in our unstimulated dataset (**Table 2**)  IPA of upstream transcriptional regulators in resting HD monocytesTNFIL1BMyD88IFN-γIL1ATLR3RELANFκB (complex)TLR9TLR2STAT3IL6TICAM1/TRIFERK1/2TLR4
Genes (19): R3HCC1 PTGS2 CFAP206 HPSE ANXA11 CDK2 IL19 PRXL2B FAM124A CCL19 SMO TGFA NT5E PGAP3 PROCR VEGFA FZD7 IL23A CISH

Column: ddw142.nxml--Ensembl_ID
Genes (18): IL19 TGFA ANXA11 PTGS2 R3HCC1 VEGFA IL23A FZD7 CISH NT5E CCL19 PROCR PRXL2B HPSE FAM124A CDK2 SMO PGAP3

Column: ddw142.nxml--Upstream_regulator
Genes (10): TNF TLR2 TLR9 IL1A TLR4 TLR3 IL1B RELA STAT3 IL6
